Gene lists read by software from the paper's tables and supplementary files (Rummagene). Names were converted to human gene symbols, whatever the organism studied; row order is not kept.

Genes (9): RPUSD1 GBP5 ETFRF1 FBXO10 TKFC DECR2 FNDC11 ZNF300 SLC8B1
Column: 41388_2019_868_MOESM2_ESM.xlsx-Supplementary_Table_1-Unnamed_384
Caption: frequency of copy number gains and losses recapitulated findings from previous studies (Supplementary Fig. **1a–d**)  Supplementary Tables (PDF)

Genes (10): TENM4 RORC DERL3 CPNE8 NDUFAF5 GBGT1 SSX2IP MYOZ3 FLYWCH2 CEP290
Column: 41388_2019_868_MOESM2_ESM.xlsx-Supplementary_Table_1-Unnamed_385
Caption: frequency of copy number gains and losses recapitulated findings from previous studies (Supplementary Fig. **1a–d**)  Supplementary Tables (PDF)

Genes (10): RSL1D1 RPA2 KGD4 LHX6 RNF34 OLFM3 SACK1G PPDPF KRT80 VASN
Column: 41388_2019_868_MOESM2_ESM.xlsx-Supplementary_Table_1-Unnamed_386
Caption: frequency of copy number gains and losses recapitulated findings from previous studies (Supplementary Fig. **1a–d**)  Supplementary Tables (PDF)

Genes (8): B3GAT3 ZNF689 GABPB2 C12orf60 RPE65 ZNF343 OSTF1 CCDC92
Column: 41388_2019_868_MOESM2_ESM.xlsx-Supplementary_Table_1-Unnamed_387
Caption: frequency of copy number gains and losses recapitulated findings from previous studies (Supplementary Fig. **1a–d**)  Supplementary Tables (PDF)

Genes (11): TTPAL RPL5 OR5L2 PRDM6 RNF185 SLC5A11 DNAI3 EVPLL LMNTD1 MTERF2 OR1L3
Column: 41388_2019_868_MOESM2_ESM.xlsx-Supplementary_Table_1-Unnamed_388
Caption: frequency of copy number gains and losses recapitulated findings from previous studies (Supplementary Fig. **1a–d**)  Supplementary Tables (PDF)

Genes (12): RPL11 SEZ6L2 MAB21L3 DENND5B OR1L1 SEBOX BIRC7 PUS1 FTMT TSR3 PPP1R14B ISX
Column: 41388_2019_868_MOESM2_ESM.xlsx-Supplementary_Table_1-Unnamed_389
Caption: frequency of copy number gains and losses recapitulated findings from previous studies (Supplementary Fig. **1a–d**)  Supplementary Tables (PDF)

Genes (12): KRTAP4-11 OR1J2 ACAD10 FNIP1 NPEPL1 NUPR1 H3C14 SCX TAMALIN RPS6KA1 RMI2 RPS19BP1
Column: 41388_2019_868_MOESM2_ESM.xlsx-Supplementary_Table_1-Unnamed_390
Caption: frequency of copy number gains and losses recapitulated findings from previous studies (Supplementary Fig. **1a–d**)  Supplementary Tables (PDF)

Genes (10): GLT8D2 SLC35A4 SMDT1 ACTR5 ACSM1 OR8B8 SLC44A3 RPS8 KRT78 TBC1D3G
Column: 41388_2019_868_MOESM2_ESM.xlsx-Supplementary_Table_1-Unnamed_391
Caption: frequency of copy number gains and losses recapitulated findings from previous studies (Supplementary Fig. **1a–d**)  Supplementary Tables (PDF)

Genes (9): LGALS9C OR8G1 THAP2 SYNDIG1 CCDC166 ATXN7L2 WFIKKN1 RPS27 AMN1
Column: 41388_2019_868_MOESM2_ESM.xlsx-Supplementary_Table_1-Unnamed_392
Caption: frequency of copy number gains and losses recapitulated findings from previous studies (Supplementary Fig. **1a–d**)  Supplementary Tables (PDF)

Genes (9): DSN1 CFAP276 RXRG INHBE NTAN1 MARCHF3 DTX3 LAT TIMM10
Column: 41388_2019_868_MOESM2_ESM.xlsx-Supplementary_Table_1-Unnamed_393
Caption: frequency of copy number gains and losses recapitulated findings from previous studies (Supplementary Fig. **1a–d**)  Supplementary Tables (PDF)

Genes (10): TIMM8B TMT1B CEP20 ASB17 LRRC69 KCTD10 NRSN2 S100A1 CPNE7 FCHO2
Column: 41388_2019_868_MOESM2_ESM.xlsx-Supplementary_Table_1-Unnamed_394
Caption: frequency of copy number gains and losses recapitulated findings from previous studies (Supplementary Fig. **1a–d**)  Supplementary Tables (PDF)

Genes (9): LYSMD3 PANK2 TYW3 ACSM2A PHF21B VPS4A SORT1 USP44 MYEOV
Column: 41388_2019_868_MOESM2_ESM.xlsx-Supplementary_Table_1-Unnamed_395
Caption: frequency of copy number gains and losses recapitulated findings from previous studies (Supplementary Fig. **1a–d**)  Supplementary Tables (PDF)

Genes (8): ANO6 BSCL2 DCUN1D3 SLC41A2 S100A2 LEAP2 IL17C ERICH3
Column: 41388_2019_868_MOESM2_ESM.xlsx-Supplementary_Table_1-Unnamed_396
Caption: frequency of copy number gains and losses recapitulated findings from previous studies (Supplementary Fig. **1a–d**)  Supplementary Tables (PDF)

Genes (12): OR8B2 KRTAP4-8 RANBP6 KLHDC7B ARID2 SCGB3A2 LRRIQ3 C16orf78 S100A3 LRRIQ1 DNAJC5 TOX3
Column: 41388_2019_868_MOESM2_ESM.xlsx-Supplementary_Table_1-Unnamed_397
Caption: frequency of copy number gains and losses recapitulated findings from previous studies (Supplementary Fig. **1a–d**)  Supplementary Tables (PDF)

Genes (12): TNRC6A METTL25 TRUB2 NOXO1 CHORDC1 SLCO6A1 S100A4 PIK3IP1 TCEANC2 STAC3 ADAM33 KRTAP2-2
Column: 41388_2019_868_MOESM2_ESM.xlsx-Supplementary_Table_1-Unnamed_398
Caption: frequency of copy number gains and losses recapitulated findings from previous studies (Supplementary Fig. **1a–d**)  Supplementary Tables (PDF)

Genes (12): DNAI1 DEXI S100A5 ETFBKMT SACK1F LRRC39 ACAD8 PABPC1L CCDC78 PPARGC1B TCHP KRTAP9-1
Column: 41388_2019_868_MOESM2_ESM.xlsx-Supplementary_Table_1-Unnamed_399
Caption: frequency of copy number gains and losses recapitulated findings from previous studies (Supplementary Fig. **1a–d**)  Supplementary Tables (PDF)

Genes (10): BPIFB2 PRRC1 ELFN2 ST6GALNAC4 COQ5 OR6C74 B3GAT1 S100A6 NOB1 C1orf87
Column: 41388_2019_868_MOESM2_ESM.xlsx-Supplementary_Table_1-Unnamed_400
Caption: frequency of copy number gains and losses recapitulated findings from previous studies (Supplementary Fig. **1a–d**)  Supplementary Tables (PDF)

Genes (12): INVS C1QTNF6 S100A7 IQCK JMY RAB30 LIX1L LLPH TBC1D3 OR6C3 HAPSTR1 SEL1L2
Column: 41388_2019_868_MOESM2_ESM.xlsx-Supplementary_Table_1-Unnamed_401
Caption: frequency of copy number gains and losses recapitulated findings from previous studies (Supplementary Fig. **1a–d**)  Supplementary Tables (PDF)

Genes (10): TBC1D3H TUBB1 S100A8 NDOR1 PRPF19 ZG16B ZC3H7A PYM1 ZNF474 TNFRSF13C
Column: 41388_2019_868_MOESM2_ESM.xlsx-Supplementary_Table_1-Unnamed_402
Caption: frequency of copy number gains and losses recapitulated findings from previous studies (Supplementary Fig. **1a–d**)  Supplementary Tables (PDF)

Genes (9): SIT1 S100A9 TAS2R43 DCPS POU5F2 SARNP CFAP263 ZBP1 DRAM2
Column: 41388_2019_868_MOESM2_ESM.xlsx-Supplementary_Table_1-Unnamed_403
Caption: frequency of copy number gains and losses recapitulated findings from previous studies (Supplementary Fig. **1a–d**)  Supplementary Tables (PDF)

Genes (10): TMEM208 CIMAP3 SPINK4 PAQR4 BKGD S100A10 TAS2R31 AFAP1L1 SLC2A10 HVCN1
Column: 41388_2019_868_MOESM2_ESM.xlsx-Supplementary_Table_1-Unnamed_404
Caption: frequency of copy number gains and losses recapitulated findings from previous studies (Supplementary Fig. **1a–d**)  Supplementary Tables (PDF)

Genes (10): TAS2R46 GRPEL2 GPR139 AAMDC HM13 C1orf162 TOR1B SRRM4 CFAP20 S100A11
Column: 41388_2019_868_MOESM2_ESM.xlsx-Supplementary_Table_1-Unnamed_405
Caption: frequency of copy number gains and losses recapitulated findings from previous studies (Supplementary Fig. **1a–d**)  Supplementary Tables (PDF)

Genes (11): TAS2R30 CCDC62 SYT6 MACROD1 ANKS3 TMEM171 GAB4 S100A12 PDRG1 TOR2A PYCARD
Column: 41388_2019_868_MOESM2_ESM.xlsx-Supplementary_Table_1-Unnamed_406
Caption: frequency of copy number gains and losses recapitulated findings from previous studies (Supplementary Fig. **1a–d**)  Supplementary Tables (PDF)

Genes (12): SLC43A3 TMEM174 TAS2R19 SAMD13 KDM2B SACK1D UBALD1 FHOD1 NTMT1 KRTAP4-9 C22orf39 S100A13
Column: 41388_2019_868_MOESM2_ESM.xlsx-Supplementary_Table_1-Unnamed_407
Caption: frequency of copy number gains and losses recapitulated findings from previous studies (Supplementary Fig. **1a–d**)  Supplementary Tables (PDF)

Genes (11): KRTAP4-7 TAS2R20 ZBTB44 PHPT1 CAPS2 DEFB126 C1orf52 SEPTIN12 TANGO2 POC5 BRD7
Column: 41388_2019_868_MOESM2_ESM.xlsx-Supplementary_Table_1-Unnamed_408
Caption: frequency of copy number gains and losses recapitulated findings from previous studies (Supplementary Fig. **1a–d**)  Supplementary Tables (PDF)

Genes (12): ANKRD11 THYN1 KCNJ18 CABLES2 UNC119B KRABD5 CD274 GPR151 SCP2 CIART TAS2R50 ZNF280A
Column: 41388_2019_868_MOESM2_ESM.xlsx-Supplementary_Table_1-Unnamed_409
Caption: frequency of copy number gains and losses recapitulated findings from previous studies (Supplementary Fig. **1a–d**)  Supplementary Tables (PDF)

Genes (11): USP30 STARD4 SGSM1 EPOP TLCD4 FAM110A ANAPC2 DDX25 XCL1 TMEM219 ZDHHC1
Column: 41388_2019_868_MOESM2_ESM.xlsx-Supplementary_Table_1-Unnamed_410
Caption: frequency of copy number gains and losses recapitulated findings from previous studies (Supplementary Fig. **1a–d**)  Supplementary Tables (PDF)

Genes (10): SAC3D1 EMID1 NBPF4 DYNLRB1 UBN1 SDHC WDR36 EARS2 PKN3 ZC3H10
Column: 41388_2019_868_MOESM2_ESM.xlsx-Supplementary_Table_1-Unnamed_411
Caption: frequency of copy number gains and losses recapitulated findings from previous studies (Supplementary Fig. **1a–d**)  Supplementary Tables (PDF)

Genes (11): ITCH UBE2U MYL11 SNX15 SNX20 ACOT1 SELE ZNF740 DPP7 ANKRD54 ORAI1
Column: 41388_2019_868_MOESM2_ESM.xlsx-Supplementary_Table_1-Unnamed_412
Caption: frequency of copy number gains and losses recapitulated findings from previous studies (Supplementary Fig. **1a–d**)  Supplementary Tables (PDF)

Genes (12): SELL VWA3A EEF2K APOBEC3D RNFT2 ACOT12 RHOD HJV SLC4A11 PSAT1 ACOT6 OR6C6
Column: 41388_2019_868_MOESM2_ESM.xlsx-Supplementary_Table_1-Unnamed_413
Caption: frequency of copy number gains and losses recapitulated findings from previous studies (Supplementary Fig. **1a–d**)  Supplementary Tables (PDF)

Genes (11): SELENOM SLA2 SOWAHA OSGIN1 FAM222A SELP EFEMP2 ANKRD52 ANKRD35 OTOA UBQLN1
Column: 41388_2019_868_MOESM2_ESM.xlsx-Supplementary_Table_1-Unnamed_414
Caption: frequency of copy number gains and losses recapitulated findings from previous studies (Supplementary Fig. **1a–d**)  Supplementary Tables (PDF)

Genes (11): SHROOM1 RITA1 SFPQ SLC30A7 CHD6 SLC2A8 ZNF280B TEKT5 SLC39A5 CDIP1 NOX4
Column: 41388_2019_868_MOESM2_ESM.xlsx-Supplementary_Table_1-Unnamed_415
Caption: frequency of copy number gains and losses recapitulated findings from previous studies (Supplementary Fig. **1a–d**)  Supplementary Tables (PDF)

Genes (10): GLIS1 SRSF4 CCT8L2 SOX8 C5orf24 KCNK4 MCM8 OBP2B RNF151 SPRYD4
Column: 41388_2019_868_MOESM2_ESM.xlsx-Supplementary_Table_1-Unnamed_416
Caption: frequency of copy number gains and losses recapitulated findings from previous studies (Supplementary Fig. **1a–d**)  Supplementary Tables (PDF)

Genes (10): XKR3 IL21R OBP2A SHC1 ACSS1 LRRC3C DNAJC14 NTM SREK1 PRR35
Column: 41388_2019_868_MOESM2_ESM.xlsx-Supplementary_Table_1-Unnamed_417
Caption: frequency of copy number gains and losses recapitulated findings from previous studies (Supplementary Fig. **1a–d**)  Supplementary Tables (PDF)

Genes (11): PARD6A CDON DCANP1 FBXL16 ST6GALNAC6 SYNDIG1L IL23R ST3GAL3 MAP1LC3A ANKRD13A KRTAP16-1
Column: 41388_2019_868_MOESM2_ESM.xlsx-Supplementary_Table_1-Unnamed_418
Caption: frequency of copy number gains and losses recapitulated findings from previous studies (Supplementary Fig. **1a–d**)  Supplementary Tables (PDF)

Genes (9): SPINK13 UBXN1 NAV3 TEX22 STOML2 STIL AMDHD2 PARD6B BNIPL
Column: 41388_2019_868_MOESM2_ESM.xlsx-Supplementary_Table_1-Unnamed_419
Caption: frequency of copy number gains and losses recapitulated findings from previous studies (Supplementary Fig. **1a–d**)  Supplementary Tables (PDF)

Genes (10): AIFM3 TMX2 TMEM116 ZGPAT SLAMF1 BHLHE40 REDIC1 PAM16 FIMP1 CEP120
Column: 41388_2019_868_MOESM2_ESM.xlsx-Supplementary_Table_1-Unnamed_420
Caption: frequency of copy number gains and losses recapitulated findings from previous studies (Supplementary Fig. **1a–d**)  Supplementary Tables (PDF)

Genes (10): GXYLT1 COX4I2 GSG1L SLC1A7 SLC25A48 RIMBP3C UBE3B TXNDC11 GAL DENND2C
Column: 41388_2019_868_MOESM2_ESM.xlsx-Supplementary_Table_1-Unnamed_421
Caption: frequency of copy number gains and losses recapitulated findings from previous studies (Supplementary Fig. **1a–d**)  Supplementary Tables (PDF)

Genes (12): AK3 ZNF597 SLFN12L SIDT2 PLLP YDJC TMEM263 TMEM167A TMPRSS12 SLC2A1 GBP6 ZNF341
Column: 41388_2019_868_MOESM2_ESM.xlsx-Supplementary_Table_1-Unnamed_422
Caption: frequency of copy number gains and losses recapitulated findings from previous studies (Supplementary Fig. **1a–d**)  Supplementary Tables (PDF)

Genes (10): MBLAC2 EXOSC3 SLC6A9 BICDL2 KRT6C PLPPR5 RLIG1 TOX2 METTL9 KMT5B
Column: 41388_2019_868_MOESM2_ESM.xlsx-Supplementary_Table_1-Unnamed_423
Caption: frequency of copy number gains and losses recapitulated findings from previous studies (Supplementary Fig. **1a–d**)  Supplementary Tables (PDF)

Genes (10): KRT73 TMEM161B ATP23 NAGPA FNDC7 C22orf15 ABHD17B TMEM216 ZCCHC3 SLC9A1
Column: 41388_2019_868_MOESM2_ESM.xlsx-Supplementary_Table_1-Unnamed_424
Caption: frequency of copy number gains and losses recapitulated findings from previous studies (Supplementary Fig. **1a–d**)  Supplementary Tables (PDF)

Genes (11): CIMAP2 HSCB ZNF785 SLC16A1 COA4 MTRFR MYLK2 CKLF SRFBP1 MRPS2 C1QL4
Column: 41388_2019_868_MOESM2_ESM.xlsx-Supplementary_Table_1-Unnamed_425
Caption: frequency of copy number gains and losses recapitulated findings from previous studies (Supplementary Fig. **1a–d**)  Supplementary Tables (PDF)

Genes (10): HELZ2 KANK4 COQ4 SOAT1 KRT79 BFAR CCDC117 ZNF688 TMEM132C SLC15A3
Column: 41388_2019_868_MOESM2_ESM.xlsx-Supplementary_Table_1-Unnamed_426
Caption: frequency of copy number gains and losses recapitulated findings from previous studies (Supplementary Fig. **1a–d**)  Supplementary Tables (PDF)

Genes (10): UAP1 KIAA1755 MS4A4A HORMAD2 CERCAM ZMAT2 PRSS36 SASS6 AHSP BICDL1
Column: 41388_2019_868_MOESM2_ESM.xlsx-Supplementary_Table_1-Unnamed_427
Caption: frequency of copy number gains and losses recapitulated findings from previous studies (Supplementary Fig. **1a–d**)  Supplementary Tables (PDF)

Genes (11): HELB MARVELD2 SPRR1A EGFL7 TRAPPC4 TNFRSF12A C16orf89 PPIAL4A SCRT2 FSBP DUSP18
Column: 41388_2019_868_MOESM2_ESM.xlsx-Supplementary_Table_1-Unnamed_428
Caption: frequency of copy number gains and losses recapitulated findings from previous studies (Supplementary Fig. **1a–d**)  Supplementary Tables (PDF)

Genes (9): HFM1 MARCHF9 PPME1 SPRR1B ZNF771 ARSK EMILIN3 DNAAF8 SMCO2
Column: 41388_2019_868_MOESM2_ESM.xlsx-Supplementary_Table_1-Unnamed_429
Caption: frequency of copy number gains and losses recapitulated findings from previous studies (Supplementary Fig. **1a–d**)  Supplementary Tables (PDF)

Genes (12): C22orf42 UBAP1 UBL4B ITPRIPL2 NIP7 CABP2 SPRR2A COQ10A SYS1 FAM81B OVCH1 CCDC175
Column: 41388_2019_868_MOESM2_ESM.xlsx-Supplementary_Table_1-Unnamed_430
Caption: frequency of copy number gains and losses recapitulated findings from previous studies (Supplementary Fig. **1a–d**)  Supplementary Tables (PDF)

Genes (10): LCMT1 HIKESHI SPRR2B CCDC112 ENTHD1 C16orf82 WFDC8 SYT10 GOLM1 SDSL
Column: 41388_2019_868_MOESM2_ESM.xlsx-Supplementary_Table_1-Unnamed_431
Caption: frequency of copy number gains and losses recapitulated findings from previous studies (Supplementary Fig. **1a–d**)  Supplementary Tables (PDF)

Genes (10): PRELID2 GDE1 SNX21 DNAJB7 MBD6 CWC15 ANKRD33 PRRX2 EEF2KMT ALG14
Column: 41388_2019_868_MOESM2_ESM.xlsx-Supplementary_Table_1-Unnamed_432
Caption: frequency of copy number gains and losses recapitulated findings from previous studies (Supplementary Fig. **1a–d**)  Supplementary Tables (PDF)

Genes (10): TMEM132B WDR90 OR6C2 SH3RF2 CHADL SPRR2D SPOUT1 TRMT112 CIAO2B ZSWIM1
Column: 41388_2019_868_MOESM2_ESM.xlsx-Supplementary_Table_1-Unnamed_433
Caption: frequency of copy number gains and losses recapitulated findings from previous studies (Supplementary Fig. **1a–d**)  Supplementary Tables (PDF)

Genes (11): EME2 FYB2 OR6C4 MEI1 OSBPL8 GINS2 SPRR2E GGTLC1 PLAC8L1 CHMP5 TMEM138
Column: 41388_2019_868_MOESM2_ESM.xlsx-Supplementary_Table_1-Unnamed_434
Caption: frequency of copy number gains and losses recapitulated findings from previous studies (Supplementary Fig. **1a–d**)  Supplementary Tables (PDF)

Genes (11): NLRC3 ARHGEF25 H1-7 TENT2 MGME1 SPRR2F PHETA2 TMEM61 PCF11 TRMO TPPP3
Column: 41388_2019_868_MOESM2_ESM.xlsx-Supplementary_Table_1-Unnamed_435
Caption: frequency of copy number gains and losses recapitulated findings from previous studies (Supplementary Fig. **1a–d**)  Supplementary Tables (PDF)

Genes (12): DTD1 RAB34 TRAPPC2L RAB14 C12orf56 SPRR2G NFAM1 CDCP2 MRPL48 NSMCE1 DCP2 OR8S1
Column: 41388_2019_868_MOESM2_ESM.xlsx-Supplementary_Table_1-Unnamed_436
Caption: frequency of copy number gains and losses recapitulated findings from previous studies (Supplementary Fig. **1a–d**)  Supplementary Tables (PDF)

Genes (11): ZNF48 AMIGO2 GPRC5B LIX1 BPIFB1 NBPF11 SPRR3 PNPLA5 RSF1 TMEM8B DRC10
Column: 41388_2019_868_MOESM2_ESM.xlsx-Supplementary_Table_1-Unnamed_437
Caption: frequency of copy number gains and losses recapitulated findings from previous studies (Supplementary Fig. **1a–d**)  Supplementary Tables (PDF)

Genes (8): SPTA1 TAS2R42 PDILT ZNF366 SPA17 TP53RK NUDT17 C9orf78
Column: 41388_2019_868_MOESM2_ESM.xlsx-Supplementary_Table_1-Unnamed_438
Caption: frequency of copy number gains and losses recapitulated findings from previous studies (Supplementary Fig. **1a–d**)  Supplementary Tables (PDF)

Genes (11): POLR3K AGAP2 IL27 RO60 CDPF1 FXYD6 DYNLT5 FAM151B SLC52A3 SHC3 KRT77
Column: 41388_2019_868_MOESM2_ESM.xlsx-Supplementary_Table_1-Unnamed_439
Caption: frequency of copy number gains and losses recapitulated findings from previous studies (Supplementary Fig. **1a–d**)  Supplementary Tables (PDF)

Genes (9): POLE3 SPAG17 SSR2 KCTD13 DNTTIP1 S100Z RAB3IP C11orf24 MSRB1
Column: 41388_2019_868_MOESM2_ESM.xlsx-Supplementary_Table_1-Unnamed_440
Caption: frequency of copy number gains and losses recapitulated findings from previous studies (Supplementary Fig. **1a–d**)  Supplementary Tables (PDF)

Genes (11): ADAMTS19 STXBP3 REP15 WWOX DEPDC4 MIMS2 ASPHD1 HIPK1 CCDC116 NANS CNTN5
Column: 41388_2019_868_MOESM2_ESM.xlsx-Supplementary_Table_1-Unnamed_441
Caption: frequency of copy number gains and losses recapitulated findings from previous studies (Supplementary Fig. **1a–d**)  Supplementary Tables (PDF)

Genes (11): SLC44A5 CCDC184 CABP7 XCL2 SYT17 FBXW5 MEIOB SIAE SPATA24 CCDC38 PHACTR3
Column: 41388_2019_868_MOESM2_ESM.xlsx-Supplementary_Table_1-Unnamed_442
Caption: frequency of copy number gains and losses recapitulated findings from previous studies (Supplementary Fig. **1a–d**)  Supplementary Tables (PDF)

Genes (10): TMPRSS6 SYCP1 NOPCHAP1 GNG13 C11orf71 MPV17L MRPL50 OR6C1 HSPA12B DNAJC18
Column: 41388_2019_868_MOESM2_ESM.xlsx-Supplementary_Table_1-Unnamed_443
Caption: frequency of copy number gains and losses recapitulated findings from previous studies (Supplementary Fig. **1a–d**)  Supplementary Tables (PDF)

Genes (11): DEFB118 PDZD9 OR6C75 BCO1 TAF12 APOBEC3H EPHX4 ROBO4 OR10P1 CCDC125 RC3H2
Column: 41388_2019_868_MOESM2_ESM.xlsx-Supplementary_Table_1-Unnamed_444
Caption: frequency of copy number gains and losses recapitulated findings from previous studies (Supplementary Fig. **1a–d**)  Supplementary Tables (PDF)

Genes (10): OR6C76 TERF2IP AKNAD1 EPB41L4B CNEP1R1 SDR9C7 WDR74 TAF13 WBP2NL TMC2
Column: 41388_2019_868_MOESM2_ESM.xlsx-Supplementary_Table_1-Unnamed_445
Caption: frequency of copy number gains and losses recapitulated findings from previous studies (Supplementary Fig. **1a–d**)  Supplementary Tables (PDF)

Genes (11): SLC35F2 OR6C70 CMYA5 MCOLN2 TAL1 KCTD5 POLR3H BHLHE23 ANKS4B EQTN LRIG3
Column: 41388_2019_868_MOESM2_ESM.xlsx-Supplementary_Table_1-Unnamed_446
Caption: frequency of copy number gains and losses recapitulated findings from previous studies (Supplementary Fig. **1a–d**)  Supplementary Tables (PDF)

Genes (10): PRMT7 NKAIN4 TBC1D13 RNF215 STK32A TMEM132D PRSS33 TBX15 RAB39A COL24A1
Column: 41388_2019_868_MOESM2_ESM.xlsx-Supplementary_Table_1-Unnamed_447
Caption: frequency of copy number gains and losses recapitulated findings from previous studies (Supplementary Fig. **1a–d**)  Supplementary Tables (PDF)

Genes (10): LVRN TCEA3 VSTM2L NUTM2F NECAB2 APOBEC3A BTG4 PYDC1 PCSK9 SLC15A4
Column: 41388_2019_868_MOESM2_ESM.xlsx-Supplementary_Table_1-Unnamed_448
Caption: frequency of copy number gains and losses recapitulated findings from previous studies (Supplementary Fig. **1a–d**)  Supplementary Tables (PDF)

Genes (10): NXPE4 TPH2 ELOA NOMO2 APOBEC3F FIGNL2 ST6GALNAC3 DIRAS2 ANKRD31 FBXL19
Column: 41388_2019_868_MOESM2_ESM.xlsx-Supplementary_Table_1-Unnamed_449
Caption: frequency of copy number gains and losses recapitulated findings from previous studies (Supplementary Fig. **1a–d**)  Supplementary Tables (PDF)

Genes (11): PRR14L OR10A7 NPW VPS72 BNC2 NEGR1 FITM2 OR6C65 RRN3 SYTL2 SERINC5
Column: 41388_2019_868_MOESM2_ESM.xlsx-Supplementary_Table_1-Unnamed_450
Caption: frequency of copy number gains and losses recapitulated findings from previous studies (Supplementary Fig. **1a–d**)  Supplementary Tables (PDF)

Genes (11): SERHL2 OR6C68 WFDC12 ANKRD49 RBFOX1 MAGI3 BRICD5 TGFBR3 KIAA0825 NEDD1 HAUS6
Column: 41388_2019_868_MOESM2_ESM.xlsx-Supplementary_Table_1-Unnamed_451
Caption: frequency of copy number gains and losses recapitulated findings from previous studies (Supplementary Fig. **1a–d**)  Supplementary Tables (PDF)

Genes (9): GPR150 KLHDC4 PGP BPIFC SPATA25 MS4A12 ASPN THBS3 TAFA3
Column: 41388_2019_868_MOESM2_ESM.xlsx-Supplementary_Table_1-Unnamed_452
Caption: frequency of copy number gains and losses recapitulated findings from previous studies (Supplementary Fig. **1a–d**)  Supplementary Tables (PDF)

Genes (10): OCSTAMP NBPF15 DTWD2 MRPL16 GREP1 IKBIP LHFPL7 TCHH BSPRY HYDIN
Column: 41388_2019_868_MOESM2_ESM.xlsx-Supplementary_Table_1-Unnamed_453
Caption: frequency of copy number gains and losses recapitulated findings from previous studies (Supplementary Fig. **1a–d**)  Supplementary Tables (PDF)

Genes (10): APTX EEIG2 RELL2 SDHAF2 TSHZ2 NDE1 TIE1 ASCL4 SEC14L3 SMCO3
Column: 41388_2019_868_MOESM2_ESM.xlsx-Supplementary_Table_1-Unnamed_454
Caption: frequency of copy number gains and losses recapitulated findings from previous studies (Supplementary Fig. **1a–d**)  Supplementary Tables (PDF)

Genes (8): H3-5 TNNI1 TOR4A CIMIP1 DEF8 ABTB3 SYPL2 SSH3
Column: 41388_2019_868_MOESM2_ESM.xlsx-Supplementary_Table_1-Unnamed_455
Caption: frequency of copy number gains and losses recapitulated findings from previous studies (Supplementary Fig. **1a–d**)  Supplementary Tables (PDF)

Genes (11): CNTLN DBX2 C16orf54 TTC12 DUS2 TNNT2 RGL4 ZNF831 RGMB SPIC CYB561D1
Column: 41388_2019_868_MOESM2_ESM.xlsx-Supplementary_Table_1-Unnamed_456
Caption: frequency of copy number gains and losses recapitulated findings from previous studies (Supplementary Fig. **1a–d**)  Supplementary Tables (PDF)

Genes (9): CHTF8 ANO4 TNR TEX10 RFESD TMEM132A INO80E ANKRD34A TBC1D20
Column: 41388_2019_868_MOESM2_ESM.xlsx-Supplementary_Table_1-Unnamed_457
Caption: frequency of copy number gains and losses recapitulated findings from previous studies (Supplementary Fig. **1a–d**)  Supplementary Tables (PDF)

Genes (8): ZSCAN32 CHSY3 SIRPD PLAAT2 ZNF326 PLPPR1 ALKBH2 ATP5MGL
Column: 41388_2019_868_MOESM2_ESM.xlsx-Supplementary_Table_1-Unnamed_458
Caption: frequency of copy number gains and losses recapitulated findings from previous studies (Supplementary Fig. **1a–d**)  Supplementary Tables (PDF)

Genes (9): STING1 TPM3 C20orf141 LAMTOR1 TSPAN11 LPCAT2 FOCAD FOXN4 BTBD8
Column: 41388_2019_868_MOESM2_ESM.xlsx-Supplementary_Table_1-Unnamed_459
Caption: frequency of copy number gains and losses recapitulated findings from previous studies (Supplementary Fig. **1a–d**)  Supplementary Tables (PDF)

Genes (10): TPR VPS37C SPPL3 FAM170A UBE2R2 H2AC21 PROKR2 TXNL4B OR9K2 ZNF843
Column: 41388_2019_868_MOESM2_ESM.xlsx-Supplementary_Table_1-Unnamed_460
Caption: frequency of copy number gains and losses recapitulated findings from previous studies (Supplementary Fig. **1a–d**)  Supplementary Tables (PDF)

Genes (8): EXD3 SLX4IP PPM1J NHLRC4 MYL6B CCT3 BANP ANO1
Column: 41388_2019_868_MOESM2_ESM.xlsx-Supplementary_Table_1-Unnamed_461
Caption: frequency of copy number gains and losses recapitulated findings from previous studies (Supplementary Fig. **1a–d**)  Supplementary Tables (PDF)

Genes (9): SEC14L4 HCFC1R1 BRI3BP ABITRAM NADSYN1 CSTL1 UQCC4 H3C15 TSHB
Column: 41388_2019_868_MOESM2_ESM.xlsx-Supplementary_Table_1-Unnamed_462
Caption: frequency of copy number gains and losses recapitulated findings from previous studies (Supplementary Fig. **1a–d**)  Supplementary Tables (PDF)

Genes (8): CST9L NMRK1 HIGD1C AMDHD1 ARSI TMEM114 ACSM5 TTC4
Column: 41388_2019_868_MOESM2_ESM.xlsx-Supplementary_Table_1-Unnamed_463
Caption: frequency of copy number gains and losses recapitulated findings from previous studies (Supplementary Fig. **1a–d**)  Supplementary Tables (PDF)

Genes (7): TUFT1 ANKRD34B STX17 GLIPR1L2 HEATR3 CST9 NKAPD1
Column: 41388_2019_868_MOESM2_ESM.xlsx-Supplementary_Table_1-Unnamed_464
Caption: frequency of copy number gains and losses recapitulated findings from previous studies (Supplementary Fig. **1a–d**)  Supplementary Tables (PDF)

Genes (10): CCDC87 PRSS53 FAM151A TNFSF4 IRGM SLC35E4 RFLNA NOL8 PRB2 PDPR
Column: 41388_2019_868_MOESM2_ESM.xlsx-Supplementary_Table_1-Unnamed_465
Caption: frequency of copy number gains and losses recapitulated findings from previous studies (Supplementary Fig. **1a–d**)  Supplementary Tables (PDF)

Genes (8): ZNF664 C9orf40 UCK2 DUSP15 ARHGAP17 JMJD8 PPP6R3 FAM174A
Column: 41388_2019_868_MOESM2_ESM.xlsx-Supplementary_Table_1-Unnamed_466
Caption: frequency of copy number gains and losses recapitulated findings from previous studies (Supplementary Fig. **1a–d**)  Supplementary Tables (PDF)

Genes (9): RNF121 TMEM120B TMEM38B C16orf96 CIMIP4 MTX3 UQCRH RFWD3 CCDC18
Column: 41388_2019_868_MOESM2_ESM.xlsx-Supplementary_Table_1-Unnamed_467
Caption: frequency of copy number gains and losses recapitulated findings from previous studies (Supplementary Fig. **1a–d**)  Supplementary Tables (PDF)

Genes (10): UROD SMU1 BPIFB6 MYBPHL SLC38A7 SMIM45 ACER3 CFAP251 ZKSCAN2 CATSPER3
Column: 41388_2019_868_MOESM2_ESM.xlsx-Supplementary_Table_1-Unnamed_468
Caption: frequency of copy number gains and losses recapitulated findings from previous studies (Supplementary Fig. **1a–d**)  Supplementary Tables (PDF)

Genes (9): ACSM2B OGFOD1 ELMOD1 BPIFA3 USF1 GLT1D1 SLCO4C1 RFK BARHL2
Column: 41388_2019_868_MOESM2_ESM.xlsx-Supplementary_Table_1-Unnamed_469
Caption: frequency of copy number gains and losses recapitulated findings from previous studies (Supplementary Fig. **1a–d**)  Supplementary Tables (PDF)

Genes (8): LRRC36 CDC42BPG NIPSNAP3B TICAM2 USP1 C20orf144 TSPAN19 PRSS41
Column: 41388_2019_868_MOESM2_ESM.xlsx-Supplementary_Table_1-Unnamed_470
Caption: frequency of copy number gains and losses recapitulated findings from previous studies (Supplementary Fig. **1a–d**)  Supplementary Tables (PDF)

Genes (7): DND1 STRBP BEST3 DDX19A FOXRED1 VCAM1 CHMP4B
Column: 41388_2019_868_MOESM2_ESM.xlsx-Supplementary_Table_1-Unnamed_471
Caption: frequency of copy number gains and losses recapitulated findings from previous studies (Supplementary Fig. **1a–d**)  Supplementary Tables (PDF)

Genes (8): CPPED1 PIGU MROH7 TBC1D2 OTUB1 WNT2B MAST4 E2F7
Column: 41388_2019_868_MOESM2_ESM.xlsx-Supplementary_Table_1-Unnamed_472
Caption: frequency of copy number gains and losses recapitulated findings from previous studies (Supplementary Fig. **1a–d**)  Supplementary Tables (PDF)

Genes (9): KICS2 LUZP1 CDC37L1 ZNF821 LDLRAD1 SCN3B GATA5 C12orf71 PROB1
Column: 41388_2019_868_MOESM2_ESM.xlsx-Supplementary_Table_1-Unnamed_475
Caption: frequency of copy number gains and losses recapitulated findings from previous studies (Supplementary Fig. **1a–d**)  Supplementary Tables (PDF)

Paper: PMC6756070 (part 6 of 7)
